Source: Rummagene, which extracts columns of genes from supplementary tables. Genes are given as human symbols even where the study used another organism, and not in the table's order.

Genes (10): LY6D KRT14 S100A8 S100A9 ALDH3A1 KRT17 KRT5 S100A2 KRT6A CXCL14
Column: 41467_2025_61149_MOESM3_ESM.pdf-54-Unnamed_2

Genes (8): MAN1A1 VCAN PLIN2 TGM2 LUM COL3A1 SEMA3C FN1
Column: 41467_2025_61149_MOESM3_ESM.pdf-55-Unnamed_0

Paper: PMC12219092
